Paper: PMC3740412
Source: Rummagene, which extracts columns of genes from supplementary tables. Genes are given as human symbols even where the study used another organism, and not in the table's order.

Column: NIHMS454925-supplement-2.xlsx-S4-Unnamed_4
Caption: CCL-2 with a hierarchical approach including shotgun, mate-pair, long-read, and clone dilution pool5 sequencing (**Supplementary Table 1**)
Genes (253): A2M ABCA7 ABCB4 ABCD3 ACTR1B ADAM11 ADAM18 ADAM20 ADAMTS9 ADAMTSL3 ADGRL3 AHNAK ALDOB ALX3 ANKRD35 APC2 ARHGEF11 ARHGEF9 ASB11 ASXL3 ATG13 ATP10A ATXN2L BAZ2A BCL11B BHLHE22 BICRAL BLOC1S3 C10orf71 C16orf96 CALD1 CCDC102A CCDC154 CCDC171 CCDC22 CCDC66 CD37 CDC26 CELSR3 CENPK CNTN1 COL11A1 COL4A1 COL5A1 COL5A2 CORO1A CPLANE1 CROCC CRYBB1 CTDSP1 DACH1 DEFB121 DENND2A DIP2B DNAH11 DRC7 DSCAM DSPP DYRK4 EPPK1 ERVV-2 ESR1 ESRP1 EXD1 F11 FAM117A FAM178B FAT2 FGF8 FGFR3 FIRRM FOXK2 FOXN2 FREM3 FRS2 GALNT15 GATA5 GBA2 GLIS3 GLRB GOLGA2 GPR139 GRIK2 GRIN2D GRIN3A GUCY2D H1-2 HBB HHIP HID1 HMGCLL1 HNRNPU IGSF21 ITGB4 IVL KCNA6 KCNH6 KCNQ5 KHSRP KIDINS220 KIF1C KIFC3 KRTAP16-1 LACTB LAMA3 LIPI LLGL2 LOXL2 LRP2 LRRC8A LRSAM1 LYST MAP1A MAP3K19 MCF2L MEOX2 MEX3D MGAT4A MMRN1 MORC1 MPDU1 MROH6 MS4A2 MTR MXRA8 MYO18A MYO1H MYOM2 NACAD NARS2 NDUFAF1 NEB NHSL2 NIPAL4 NKD1 NOLC1 NOTCH1 NRCAM OBSCN OPLAH OR51G2 PASD1 PCDH17 PCLO PDE3A PGCKA1 PKHD1 PLA2G5 PLK3 PM20D1 PNLDC1 POLQ PON3 POT1 PPP1R12C PPP1R16A PRDM16 PRRC2C PRUNE1 PTCD3 PTCH2 PTGER2 PTPRC PTPRE PUS1 PXK QTRT1 RAB6A RARB RCN3 RIPK4 RNF144A RPS29 RSRC2 RTL9 RYR2 SACK1H SAR1B SASS6 SBF2 SBSN SEMA6B SERPINA10 SF3A3 SIMC1 SIN3A SIRPG SKIC3 SLC12A7 SLC16A5 SLC2A4RG SLC6A7 SLIT1 SLITRK5 SMAD6 SNAP91 SND1 SNRNP200 SNTB1 SNTG2 SORCS1 SPAG5 SPDYE4 SPHKAP SPRR1A STK3 STK32C STK36 SYCP1 SYT9 TAB3 TBC1D16 TBXAS1 TENM4 TFCP2L1 TGIF1 THRA THSD7B TINAG TJP2 TMCC1 TOR1B TRAF7 TRANK1 TRHDE TRIP6 TRMT44 TSLIG3C TSPYL5 TSR2 TSTD2 TTBK1 TTN UBQLN2 UBXN8 UNC5C USP10 USP35 VCAN VPS13C VPS26B ZBTB35 ZFHX2 ZFHX3 ZFYVE26 ZNF233 ZNF280A ZNF334 ZNF469 ZNF500 ZNF708 ZNF71 ZSWIM3

Column: NIHMS454925-supplement-2.xlsx-S5-Unnamed_3
Caption: CCL-2 with a hierarchical approach including shotgun, mate-pair, long-read, and clone dilution pool5 sequencing (**Supplementary Table 1**)
Genes (32): C1orf162 CCDC7 CELF2 CELSR1 CNDP1 COL9A2 CTBP2 ELMO1 EP300 FAM20C FBXW4 GSDMD HRC IL1RAP ING1 KRT4 KRTAP4-1 KRTAP9-1 MAGEC3 MAGEF1 MMP11 MYOM2 NISCH OR1Q1 OR7C1 SAMD4B SPRR3 SULT2B1 USP28 XRN2 ZNF469 ZNF653

Column: NIHMS454925-supplement-2.xlsx-S11-Unnamed_5
Caption: CCL-2 with a hierarchical approach including shotgun, mate-pair, long-read, and clone dilution pool5 sequencing (**Supplementary Table 1**)
Genes (78): ACAA2 ADGRB3 AKAP13 AMDHD1 ARFGEF1 ARHGAP19 ASAP1 AXDND1 BAZ2A CACNA2D1 CASP8 CDH19 CNTNAP2 CRYBG3 DKK3 DOCK5 DUX4 FHIT FRG2 FSIP1 FSTL1 GCGR GPC5 HCN1 HSF2BP IFT52 IL9R IMMP2L JUNB KIR2DL4 LCE3B LCE3C LPIN1 MTX1 NCOA7 NDST3 NDST4 NIBAN1 NXPE4 OR4C45 OR4F29 PACS1 PCCB PCDH9 PDE1A PDLIM3 PHF2 PIAS1 PPIAL4A PRIM2 PRKG1 PSMA8 RASA3 RBMS2 RPL3 SEC22B SIGLEC5 SIRPB1 SLC25A18 SLC25A24 SNTG2 SPINK14 SPRY3 SRSF10 STK11 TBC1D5 TCAF2 TMEM192 TSHZ2 UIMC1 USP47 VAMP7 VANGL1 VSTM1 WDR70 WWOX ZNF462 ZNF665

Column: NIHMS454925-supplement-2.xlsx-S11-Unnamed_6
Caption: CCL-2 with a hierarchical approach including shotgun, mate-pair, long-read, and clone dilution pool5 sequencing (**Supplementary Table 1**)
Genes (63): ACAA2 ADGRB3 AKAP13 AMDHD1 ARFGEF1 ASAP1 AXDND1 BAZ2A CACNA2D1 CASP8 CDH19 CNTNAP2 CRYBG3 DKK3 DOCK5 EXD3 FHIT FRG2 FSIP1 FSTL1 GCGR GPC5 GRIK2 HCN1 HOXA11 IFT52 IL9R IMMP2L IRF7 JUNB KIR2DL4 LCE3B LPIN1 NCOA7 NDST3 NDST4 NIBAN1 PACS1 PDE1A PDLIM3 PHF2 PRIM2 PRKG1 RASA3 RBMS2 SIRPB1 SLC25A18 SLC25A24 SNTG2 SPINK14 SPRY3 TBC1D5 TMEM192 TSHZ2 UIMC1 USP47 VAMP7 VANGL1 VSTM1 WDR70 WWOX ZNF462 ZNF665
